Source: Rummagene, which extracts columns of genes from supplementary tables. Genes are given as human symbols even where the study used another organism, and not in the table's order.

Genes (47): ATP6V0E2, BHLHE40, BIN3, C11orf65, C9orf78, CABP1, CCDC136, CD109, CD53, CKMT1A, COIL, COXFA4, CYP2C8, DHRS2, DQX1, EVL, FGF1, FGL1, FIBP, FRS3, GARIN2, GLG1, H3C13, HLF, ITK, KIF20B, LMAN2L, LPIN1, MEGF8, MRPS26, MSI2, NFKB2, NGLY1, NOVA2, OR10V1, PEX7, RBM15, SLC35A1, SLC35A5, SLC38A4, SLMAP, SRPK2, URB2, USP20, VSIG10, WBP2, ZNF114
Column: 12967_2022_3724_MOESM1_ESM.docx-2-Gene_symbol
Caption: with differential promoter coverage. When comparing the promoter profiling of each gene, we observed **1**  Additional file 1: Figure S1. The tumor DNA fraction between ALN-positive and ALN-negative patients. Table S1. Genes with differential promoter coverage between ALN-positive and -negative groups. Table S2. The genes in PPCNM. Table S3. The predictive efficacy of PPCNM in different tumor fraction. Table S4. Predictive efficacy of the PPCNM with characteristics

Paper: PMC9719247
